Paper: PMC11709297
Source: Rummagene, which extracts columns of genes from supplementary tables. Genes are given as human symbols even where the study used another organism, and not in the table's order.

Column: pntd.0012754.s015.xlsx-Individual_mosquitoes_data-Collection; pntd.0012754.s015.xlsx-Alignment-HitTable-Collection
Genes (6): C2, C3, C4A, C5, C6, C7
